Gene lists read by software from the paper's tables and supplementary files (Rummagene). Names were converted to human gene symbols, whatever the organism studied; row order is not kept.

Genes (6): POT1, TERF1, TPP1, TINF2, GAPDH, TOP1
Column: 12979_2019_Article_153.nxml--Primers
Caption: instructions. Quantitative real-time polymerase chain reaction (PCR) was performed in triplicate as described previously [**2**]  PCR primers used in this studyTOP1hTERTTRF1TRF2TPP1POT1TIN2RAP1GAPDH

Paper: PMC6591813
